Paper: PMC7781689
Source: Rummagene, which extracts columns of genes from supplementary tables. Genes are given as human symbols even where the study used another organism, and not in the table's order.

Column: ECAM2020-8859558.nxml--ID
Caption: CASP8, CHEK1, AHSA1, ACACA, CCNB1, NQO1, ERBB3, PCNA, NUF2, ABCC1, ABAT and SLC2A4, respectively (**Table 4**)  Results of LASSO regression analysisCASP8CHEK1AHSA1ACACACCNB1NQO1SLC2A4ERBB3PCNANUF2ABCC1ABAT
Genes (20): ERBB3, CHEK1, RASSF1, AHSA1, SLC2A4, NUF2, ESR1, BIRC5, HSF1, CASP8, ABAT, NPEPPS, AKR1C1, NQO1, PCNA, CCNB1, CASP3, ACACA, ABCC1, AKR1C3

Column: ECAM2020-8859558.nxml--Gene
Genes (12): ABAT, PCNA, CCNB1, ACACA, ERBB3, CASP8, NQO1, CHEK1, AHSA1, NUF2, SLC2A4, ABCC1
